Paper: PMC12640176
Gene lists read by software from the paper's tables and supplementary files (Rummagene). Names were converted to human gene symbols, whatever the organism studied; row order is not kept.

Column: IJGO-171-1212.nxml-TABLE_2-Exposure
Genes (18): ADA CCL11 CCL19 CD6 CST5 CXCL5 FGF21 GDNF IL10RB IL15 IL18R1 IL1A IL24 IL2RB IL4 LIFR OSM TGFB1

Column: IJGO-171-1212-s002.xlsx-Table_S3-Unnamed_1; IJGO-171-1212-s002.xlsx-Table_S5-Unnamed_1
Genes (17): ADA CCL11 CCL19 CD6 CST5 CXCL5 FGF21 GDNF IL10RB IL15 IL18R1 IL24 IL2RB IL4 LIFR OSM TGFB1

Column: IJGO-171-1212-s002.xlsx-Table_S7-Table_S7_11_positive_lipids_with_unidirectional_causal_associations_with_18_positive_circulating_inflammatory_factors
Genes (9): ADA CCL11 CD6 CXCL5 IL13 IL18 IL24 IL4 TGFB1
